Paper: PMC13508438
Source: Rummagene, which extracts columns of genes from supplementary tables. Genes are given as human symbols even where the study used another organism, and not in the table's order.

Column: 40246_2026_1004_MOESM2_ESM.xlsx-Table_S12-Unnamed_2
Genes (6): SRSF9 MBNL1 NONO RBFOX1 RBMY1A1 FUS
